Paper: PMC8202280
Gene lists read by software from the paper's tables and supplementary files (Rummagene). Names were converted to human gene symbols, whatever the organism studied; row order is not kept.

Column: fonc-11-630672.nxml--Gene
Caption: divided into 3 groups, which are >10%, >30% and >50% ( Figure 2B and **Table 2**)  Mutation gene information in >10%, >30% and >50% patientsNOTCH1IGF2PTCH1EGFRARID1ATP53FGFR3PDGFRBERBB2SETD2NRG1AXIN1ALKBAP1FGFR4
Genes (15): FGFR3, EGFR, IGF2, SETD2, BAP1, ERBB2, NOTCH1, ALK, ARID1A, FGFR4, PDGFRB, AXIN1, NRG1, PTCH1, TP53
